Paper: PMC9698449
Gene lists read by software from the paper's tables and supplementary files (Rummagene). Names were converted to human gene symbols, whatever the organism studied; row order is not kept.

Column: life-12-01815.nxml--Gene_Name
Caption: of a total of 48 proteins. The complete list of proteins is reported in **Table 2**  List of the 48 proteins identified in the proteomic analysisA1BGIGHG2IGHG3IGHG1CTSGKRT14S100A8IGKCSPRR1BJCHAINIGHA1TFFAM25ACFBLYZCRYABSPRR1AHSPB1HIST1H2AHKRT13DSG3CSTBCSTAACTBS100A9TFF3AHSGANXA1LTFMPOKRT1WFDC2PI3FABP5KRT5PIGRKRT4HBA1IGLC1CRNNSPINK5SLPIHBBHIST1H2BOALBKRT6ASPRR3DEFA1
Genes (42): A1BG, ACTB, AHSG, ALB, ANXA1, CFB, CRNN, CRYAB, CSTA, CSTB, CTSG, DEFA1, DSG3, FABP5, FAM25A, H2AC12, H2BC17, HBA1, HBB, HSPB1, JCHAIN, KRT1, KRT13, KRT14, KRT4, KRT5, KRT6A, LTF, LYZ, MPO, PI3, PIGR, S100A8, S100A9, SLPI, SPINK5, SPRR1A, SPRR1B, SPRR3, TF, TFF3, WFDC2
